Paper: PMC8416750
Source: Rummagene, which extracts columns of genes from supplementary tables. Genes are given as human symbols even where the study used another organism, and not in the table's order.

Column: Table_6.xlsx-Supplementary_Table_6-ExpGenes
Caption: Click here for additional data file
Genes (192): ADGRG1, PDGFB, CDKN1C, BHLHE40, CXCR4, SLC6A8, CTH, COL15A1, TLNRD1, POFUT4, EGLN3, ATF1, DPYSL2, STC1, SLC35C1, TNFAIP8, TXNIP, TNIP1, ERRFI1, KLF7, ACSL3, CCN2, ANKRD37, SOCS2, STOM, PGF, ADD3, COL12A1, CCNE1, EGLN1, HK2, SDF2L1, BIRC3, PHLDA1, GULP1, MCM6, EDN1, INSIG2, NFIL3, CLDN4, MCM5, SPINK1, SLCO1B3, CSRNP1, PPIF, SLC20A1, HIF1A, TMEM51, AGL, ACOX2, DDIT3, GPRC5A, KLF10, CDC50A, PFKFB3, DSC2, PPFIA4, SERPINE1, BHLHE41, SYNC, P4HA2, PAM, LCP1, RLF, LARP6, PGM1, TPBG, GPI, MCM3, OLFML2A, VEGFC, KCTD11, ID3, RGS4, CYB5A, CD59, DCAF6, BNIP3, MMP1, FOSL2, SLC7A11, PLAU, ICAM1, GRSF1, MIF, PGK1, PSMD10, PDK1, EHD2, CA9, GNA13, TFF3, COL7A1, INHBB, IGFBP3, NUDT3, INSIG1, LOXL1, ITGA6, LDHA, RNF24, EPAS1, ENO2, P4HA1, CDKN1B, PGAM1, RPS6KA5, MAP2K3, MPP2, SLC25A15, RRM1, IL6, PXDN, HK1, SESN2, GBE1, SLC2A3, JMJD6, COXFA4L3, AHNAK2, CSRP2, PFKL, TMEM45A, RAD23B, MAGT1, SPOCK1, RBM3, CSGALNACT1, TAF9B, GLRX, SLC27A3, YAP1, NDRG1, MBOAT2, OBSL1, NFKBIE, GXYLT1, ALDOC, LIMCH1, GPX3, AKAP12, KDM3A, S100A10, PPP1R3C, HMOX1, BNIP3L, CAV2, ORAI3, L1CAM, ALKBH5, CDKN1A, CA2, MAPK8, NEDD4L, PPME1, DUSP3, LOX, NUPR1, S100A3, HSPH1, ZNF654, ISG20, ITM2A, EFNA3, SCARB2, PLOD1, ZNF395, FBXO32, STBD1, PFKFB4, CYP1B1, ELL2, FAM162A, CD34, SPAG4, S100A2, ALDOA, ARLN, CDC42EP2, SLC16A3, ANKZF1, PNRC1, GM2A, PLOD2, ANGPTL4, RORA, ENPP1, FGD6, INHA, NRP2, LRP8, EGR1

Column: Table_1.xlsx-Supplementary_Table_1-A2M
Caption: gene sets were selected as HRGs with the following keywords: hypoxia AND Homo sapiens (**Supplementary Table S1**)  Click here for additional data file
Genes (1670): TAGLN, ODC1, TOMM22, UBE2D1, SRRT, HSPA1A, MTFP1, SAT1, SIAH2, PHLDA1, LRP8, EIF2S2, EHF, ASB15, PAIP1, DDX19B, TMSB4X, AFF4, PDRG1, OSER1, DOCK2, SPG21, VARS1, HMOX1, ANGPTL4, DNAJA1, TOE1, EBPL, CCNF, THBD, DIDO1, RP1, RHBDD3, RFC3, PSMD10, COXFA4L2, MRTO4, GAPDH, ID1, KLF6, TOMM20, CIAO1, PKM, CD9, DNAJC9, RPL39L, HLA-DOB, IGFBP2, SOCS2, RASGRP1, AMH, SIX4, PRMT5, ARTN, PARP2, ZFP36L1, EHD2, PEX26, HHEX, ZFP91, PAM, TOMM40, C3orf52, ATG9B, SYNC, MAOA, SCAMP4, SLA, EBNA1BP2, SDCBP, ACOX2, LIN28B, LNPEP, KRT7, POLD1, PPP1R15A, GYG1, FTL, IFNGR1, CTPS1, FBLN5, TFG, POLR3K, S100A6, FOXG1, S100A10, HIF3A, UPK1A, CAVIN1, PBK, HNRNPU, PSMD1, METTL2B, FGB, CORO1C, KIF23, CAPN1, SLC1A4, DLAT, BYSL, ORMDL1, RNF19A, SLC16A1, FGF3, HIF1A, QRSL1, PPFIA4, CA9, POLA2, ALDH3A1, LETM1, MRPL53, CP, UBE4B, KIAA2013, PPT1, SLC25A44, TMEM38A, RET, KLC2, HEMGN, DCTN5, UGCG, USP42, TGIF1, RPL22, JUN, LPIN1, SQOR, CDC50B, DAP, MINPP1, SLC39A14, ACAP1, SYNRG, PKP2, LDHA, FOXO3, TTLL3, PDLIM4, IGF2, FEN1, STEAP3, TRA2A, LIMCH1, STAMBP, PDGFB, PSMA2, NUCLEOLIN, CDC50A, MTX1, HRAS, GULP1, KIF5A, OAS2, LCP1, PALD1, ELOVL6, SORL1, SMOX, CSGALNACT1, KREMEN1, PARM1, CUTC, RRS1, TXN, CENPF, INSIG1, YEATS2, MCM5, SLC41A2, AJUBA, RESF1, UTP14A, IER3, TANC2, KIF2C, NOP16, CTSL, UCHL5, ACSS2, MAP3K1, DOK4, POLR1G, ESR1, HERPUD1, RPLP0, JMJD1C, EIF1B, HNRNPA1, HIRIP3, MTCL1, MINK1, ZBTB47, TARDBP, SIKE1, PLAC8, NDRG1, DPCD, MKNK2, CDC42EP2, SLC35B1, GMFB, G3BP2, HSPH1, PTBP1, CORO1A, NEK1, ARHGAP15, RANBP1, NCAPG2, OSTF1, RNF14, JAK2, RWDD3, DCAF6, MMP3, SLCO4A1, NTMT1, ADISSP, PSMD14, MCM3, DST, IRF8, URB1, ATF3, CDCA4, BHLHE40, NR2F6, SGK1, NDE1, RFC5, MAFF, SQLE, TUBGCP4, MYOD1, SPOCK1, NOTCH1, SDC4, CH25H, TRNAU1AP, LZTR1, PPP2R5D, CEBPB, RNF114, DZIP3, UBE2H, ALDOA, SHMT2, NAP1L1, RBM12, ATIC, POMT2, CDC42EP3, CAV1, MAPK7, TSNAX, PSMD12, PSMB4, RAD23B, MXI1, STAU1, PSMD2, CCN1, CASP6, NCBP2, GSS, ELF3, TFRC, GADD45B, MRPL41, CDK8, DEPP1, ADGRE2, TMPRSS11D, CDKN2C, HNRNPDL, PECR, YPEL1, CCND1, EWSR1, GALR2, CSDE1, PSMC3, HBEGF, GTPBP2, ILRUN, IDH3A, BZW2, NOP56, LIMD1, ANGPTL6, CSE1L, BTG1, ACSL5, ASPH, TFPI2, CLDN4, NMT1, RPL9, PPP1R11, WDR74, RANGAP1, HSPA4, EPO, PSMC6, TRMT5, SLC20A1, UMPS, RGS4, KDELR3, DIXDC1, AKAP12, HEATR3, RRP1B, PRMT7, GRHPR, RCL1, PRKCA, KLHL2, ATP1B3, GJA1, RER1, EI24, NUP43, RPS27A, ABCG1, UBE2S, ELOB, RCC2, OLFML2A, SLPI, PSMD4, KCP, MCL1, CSRNP1, S100A4, ANKRD44, TRAF3IP2, BSG, NAMPT, CXCR4, IMMP2L, PSMB6, EEF1A1, SYNPO2, OGT, AMOTL2, CYB561, ACER2, RUVBL2, TEK, RHOH, GCSH, ATP2A3, MAP2K3, MBOAT2, PPARGC1B, NARS1, CKAP4, CTNS, ARIH2, GLRX, TIMCC, TXNIP, PGM1, RPA1, CBR3, RRP9, EGLN1, EPRS1, HYOU1, HES2, HAX1, NOL11, RRM2, TNRC6A, SRPX, IRX2, PDZK1, GADD45G, MAPKAPK2, SLC24A3, SLC2A3, HGF, CD2BP2, CTSO, FABP6, VWA1, PRP4K, KDM3A, PDLIM5, LSS, XPO5, NOCT, PLCD1, MAGT1, VWA8, MT2A, GART, LDLR, CEP83, PSMC2, HOXA4, TIMM21, SET, COXFA4L3, GET1, RRM1, EIF5A, DSC2, FLT3LG, CAD, GPX3, MRGBP, DUSP1, PBXIP1, TGFB3, ETF1, ADAM10, PSMB3, RPP25, RIOK1, NEDD4L, H2AX, IL18R1, TSKU, ENO1, ZC3H12A, DPYSL2, GYPC, POLR2D, ENTREP1, CDKN1B, TNFSF9, BNIP3L, MMUT, ADGRG1, ELL2, TUBG1, GOSR2, NOL3, CXCL2, RGPD4, UBC, FRRS1, WDR77, ORAI3, SRM, PSMA5, SLC35E1, DDIT4, GPD1L, SLC19A2, CIDEB, SOX9, PRDM2, MAP3K14, CXCL12, UTP20, FAM162A, ATP6V0A2, WSB1, LAMA5, PGK1, B4GALT2, ELK1, SPAG1, PYCR3, MIF, LHX9, TM4SF19, SLC7A11, ACTC1, MDM2, SLC5A6, PPP1R9B, RAB14, SLC29A1, DUSP2, GNA13, AUP1, MFN2, RCAN1, TRAPPC2L, BCL2, PPP1CB, SLC12A1, SLC3A2, RND1, RRP1, CCL2, ENPP1, MRPL40, SPDEF, AK2, LRP5, ARHGEF2, ZGPAT, FOXD1, ARL8B, SRGN, CAV2, NIT1, FLAD1, RABGEF1, TRERF1, ZNF469, VEGFC, SKIL, HDHD5, PTGS2, UGP2, TNC, FFAR4, MED10, CA12, BARD1, RIOK3, ANKZF1, YWHAZ, CALM1, SESN2, PSMA4, SKP2, KIF4A, NUDT3, CAVIN3, WHAMM, CFD, ECE1, NAV1, IMP3, FZD1, RXYLT1, VANGL2, NUDT15, C1QBP, KBTBD2, CCNG2, RPL30, PSMB9, MAT2A, DTX3L, FBXO8, ARL1, SLC35C1, LOX, PLEKHG3, GPRC5A, TIPIN, PPL, CPN2, PSMB1, NKX3-2, PSMA7, SLC30A1, CCN5, PIM2, TSR1, FOS, CD79A, CD99, WAPL, CENPN, SUMO3, DOLK, NUCKS1, PSMC5, ITPK1, SPAG7, GIMAP1, HEY1, DPP4, ABCB6, MNAT1, PPARD, YWHAG, ISCU, ARHGAP8, CANX, TMBIM6, HILPDA, FAM117B, CD59, MCFD2, RAPGEF2, PTPRC, USP47, ACSL3, IL6, PFKFB3, KLHDC1, NRN1, HSP90B1, NARS2, RNF126, NAT10, ESPN, HACL2, CCNA2, CACYBP, CCND3, ANKRD17, MUC3B, CHUK, PIP4K2B, SLC25A20, PSMD9, ATP6V1A, UFM1, PSMB7, INHBB, L1CAM, POLE2, GAS2L1, DMD, DUSP4, BLVRB, CYB5A, RBM3, PLXNA1, S100A13, GAL3ST1, EXOSC4, S100A8, DDX11, TNS4, PTGER4, TP53INP1, LMNB2, TSLP, SH3YL1, PAK1IP1, AREL1, PSEN2, CLDN15, RHOC, COA3, PLEKHA2, SPATA20, TPBG, CDC34, KLF7, NOAZFP, TSLIG2, TGFB1, HNRNPH1, NFKBIA, FGF2, FANCG, CEBPD, ALDH4A1, MCM4, IGFBP1, TELO2, KCNK1, BRD9, KMT2E, DHX35, DMP1, NCS1, PLAUR, ANXA4, PRDX6, PHB1, YAP1, RAN, IGF2BP2, SIPA1, GSTA4, MRPS6, UBE2I, ZNF654, AUNIP, STARD4, RDH14, ELMO1, MMP13, EEF1AKMT3, TSFM, MRPL46, NOL12, PSMA3, SOD2, CPNE1, NASP, PSMD13, SPATS2L, HMGA2, RIPOR2, DTNA, XPNPEP1, AMPD2, ERGIC1, ACOT7, RITA1, CXCL5, EMG1, RAD54B, HJURP, GPATCH2, KLHL36, SIK1, CITED2, GMNN, FYN, MTERF3, KRT17, PI4K2A, PSMC4, GEMIN6, SH3BP4, MOGS, SAMD4A, ATP8A1, CD276, F2R, CDC7, CSF3, ENG, FN1, H3-3B, STIL, IL1A, PGF, SIK3, NIP7, IGFBP4, LAMC1, YPEL5, BUD23, EGLN2, DHCR24, SCARB2, RRAGD, BCS1L, CDCP1, HSP90AA1, EGLN3, ZBTB8B, CXCR2, SPRYD3, XRCC6, POLD2, MUC1, SRSF5, ARHGEF1, IFI30, JUNB, SEC23IP, TIMP1, FASN, SNX9, PPRC1, SAP30, RNF146, PNO1, CDK1, WTIP, CCN4, SERP1, SOBP, STOX1, ARNT, SLC7A5, PYGL, MAP2K6, RLF, GADD45A, LPL, APBA3, MCM6, NUPR1, ILF3, S100A2, NADSYN1, LCORL, KLHL24, TPI1, RAB20, EGR1, PRDX5, TAF1D, IFI16, TTC23, MTHFD2, SSH1, CCL19, ALKBH5, SEM1, STBD1, RPL29, TM4SF1, RSL24D1, MED6, IPO4, HAUS2, DHRS9, PRPSAP1, POLR3G, UBB, ST3GAL4, ALDH1L2, NUP205, CEBPA, FUS, CYP51A1, GPATCH8, CDC25B, CNIH4, GYS1, CSRP2, ZSCAN18, ALPL, VHL, UBE2D3, HLF, COL12A1, TPM1, POP7, RFC2, ANP32A, STMN1, PFKP, URB2, PSME4, CD93, SMG1, RPP40, AMDHD2, PXDN, ASNS, MELK, ZMYND8, AIMP1, ANKRD37, NOP58, FBXO5, UPP1, EXOSC2, WIPF2, CD34, IL18, CENPA, C3, ATP6V1G1, BHLHE41, CREBBP, COL4A5, CYP1B1, WDR4, ECE2, PIK3IP1, EIF4B, EDN2, ARL6IP5, E4F1, ZNF292, CUL2, MNS1, MCRIP1, ATP7A, CCR2, CDC6, APEX1, XBP1, TRIM8, CBX6, SCLY, CDC42, COQ2, RAD51AP1, NNMT, SELENBP1, LMO7, SNAPC5, HSF1, INPP5D, PARP1, NFKBIE, TSC22D3, HOXB9, G3BP1, HMBS, RAB35, PUS1, RACGAP1, ANKRD1, HIF1AN, DPYSL4, RARS1, IDE, HNRNPD, STIP1, PRC1, SHB, C19orf53, B3GNT4, LGALS1, NDRG2, NEFL, AK3, RBPJ, FKBP4, PSMG1, CRYAB, TIMM9, SRSF9, BCL2L11, CXCL10, KCMF1, STC1, TRIM21, KDM4B, SLC7A1, VEZT, PER3, CLEC4E, TLR2, SERPINB8, ZFP36, YARS1, GRB10, RNASEH1, ADAR, PHLDA2, ZNF398, PIGU, IRAG2, ACER3, POU6F1, TYMS, MFGE8, SNX24, GLYR1, H2AC6, SIRPA, DDX21, ASF1B, ACAT2, RGS5, SLC19A1, MOAP1, DKC1, TMEM248, FAM86B1, GEMIN2, NR3C1, KCTD11, PSMF1, NUP98, SNRPD1, SLC25A10, GRWD1, GOT2, CHIC2, ADORA2B, TOR3A, PKMYT1, TC2N, NAPA, CCNI, NPEPPS, LARS2, CCNE1, SLC25A15, UBIAD1, RASA4, SLC52A2, AK4, ATP13A3, P4HA1, ZCCHC3, NDUFS6, PIMREG, TAF1, STOM, MRPS34, FOSL2, SYF2, COL3A1, BACH1, ITPR1, KPNA1, LARP6, RPL21, MERTK, HLA-DRB1, MPHOSPH9, NECAP2, SNX10, PSMD11, SERTAD1, DHX29, PDK1, LGALSL, SLC2A1, ANP32E, CNNM4, KDM2B, VIM, GPR146, SNX4, FTH1, CD28, EIF1AX, INHA, PDCD2, SCARB1, PPID, IKZF1, PWP2, BAK1, TNIP1, TUBB4B, DNAJC5, RBM28, ISG15, PSMB11, POFUT4, GTF2E2, FAM216A, RYBP, TMEM205, ITM2A, NVL, NPTX1, KHDRBS3, AMD1, RPS3, AKAP8, KDELR2, ATG14, NQO1, MVK, DUSP3, GPRIN3, ANG, ALDOC, ERRFI1, TSHZ1, TGM2, PLK2, IFRD1, GCH1, MRPL14, FANCI, PGAP1, ADM, STX3, PSMB8, MYC, SRCAP, AP2B1, HEATR1, JMJD6, AP3M2, ZBTB20, PSMB2, ERICH1, PDGFRL, TMEM51, IGFBP5, HMGCL, TRAPPC10, FBXO32, PSMD8, PDGFC, CCN2, MMP8, TXNL1, FST, PLOD3, MLLT10, BRCA1, NFIC, ARPC1A, CADM1, ANAPC10, FHL2, PSME1, MAD2L1, FXN, PVR, BET1L, NME1, GXYLT1, BBX, LRATD1, CEMIP, PRPF19, ARPC3, IL1RAP, ANGPT2, MEST, PA2G4, GPI, PGM3, CD44, PSMA8, PPME1, EXOSC1, ACAP2, SPRY1, PLEK, CCDC86, FAM110C, TRIOBP, RAD51, TP53, F3, FIRRM, MRPS12, BMS1, GINS3, ELOC, PSMB10, AGTRAP, PPAT, PINK1, SDF2L1, TFF3, DDX3X, SLC16A3, PTPN12, CDKN1A, EFNA3, NT5E, GLUD2, ARRB1, TFAM, SCAF11, GZF1, ARRDC3, ERO1A, FERMT2, PHC2, LMO2, LXN, IST1, RBKS, CISD1, NSDHL, COL7A1, SGPL1, SH3GL3, TFAP2C, CD48, MANSC1, CTH, PTBP3, CLPB, CIART, IL16, TF, PTPRO, TTR, AMPD3, CELF2, SNTA1, THAP8, MET, RPL12, LSM3, PPIA, ADORA1, CHKA, PSMD5, DDX41, DNA2, HCFC1R1, ZWINT, DDX18, SPAG4, SPRY2, AGPAT2, ZNF143, FASTKD5, HOOK2, MYH9, POP5, PSMC3IP, TIPARP, NMU, RPS27L, PCLAF, MAP3K11, SNRPA1, PFDN1, LARP4, PARPBP, ELMO2, TRAPPC1, MTCP1, EIF2S1, BCL10, PTGFRN, SH3BGRL3, DDIT3, ISG20, PGAM1, VEGFA, XRCC5, RRP15, LSR, SLC7A6, DHCR7, TSEN2, HPSE, LAMP2, DGCR6L, TCIM, SLC1A5, CLDN3, SOAT1, TPX2, EBP, KRT19, LAMC2, PIM1, SCYL2, PDSS1, TAF9B, UACA, ZMPSTE24, AGL, ETS1, NEK4, COPA, CHCHD2, SEC14L2, KPNA4, GSTA1, ARHGAP19, ITGB4, RHOBTB1, EEF1E1, LOXL2, CPD, MVD, NLE1, SYNE1, ZBTB14, SAP30BP, QSOX1, SLC30A9, MCM10, ARHGDIA, EFNA1, P4HB, PSMA1, RNF24, YIPF5, RHOF, MMP1, AOX1, SRSF1, NIF3L1, GPS1, NEK6, BRD3, RBPJL, SPAG9, BNIP3, RNPS1, HOXD9, PLAU, TK2, PUM3, ID3, INSIG2, CCND2, PSMC1, FRZB, SERPINE1, PJA2, ATXN1, SCNN1B, SLC11A2, TH, SERTAD2, GPRC5C, HES6, NUSAP1, ITGA11, PLOD2, HDAC9, COL5A1, CLMB, ORC6, MARCKS, OBSL1, TGFBI, GDF15, GTPBP4, GSPT2, PLA2G4A, ENOSF1, SGCE, USP39, SUCLG2, NUP188, VRK1, HDAC5, PFKL, HACD3, ATXN2L, SERBP1, CCNE2, NDUFB8, TMEM65, PSMB5, HSPA1B, TRPS1, ANAPC16, CD164, MAPK14, EPS15, EVI2A, GTF2E1, CXCR1, IRX1, KPNB1, RPL10, ASPSCR1, CXCL1, RPS6KA5, SAR1B, DAAM1, CRLF1, SRA1, PPIF, TNFAIP8, HNRNPC, BCAR1, DBF4, IKBIP, NFIL3, DDX23, HSPA12B, ARMC6, PIK3R3, LRRC59, HMGA1, ARX, MAPT, IARS1, SETX, MSANTD3, EIF2B3, NUP85, KDM4C, LAMB3, PTER, CDC23, CHN2, STC2, AIMP2, RBCK1, PNRC1, PFKFB4, SORT1, NCAPD3, SPP1, FBXO42, HOMER1, RUBCNL, USP19, USP1, RAMP3, MAFB, ENO2, PEA15, CARS1, LPCAT3, PLOD1, NRP2, C1orf35, BAX, VLDLR, OGDH, TIGAR, TMEM45A, CSNK1A1, CAPN5, CAPG, KIF21B, ITGA6, CC2D1A, PAFAH1B3, ARHGEF6, SYT13, CHEK2, SRSF2, GFUS, PIN4, NETO2, PEDS1, REEP1, DDR1, HSPD1, EPAS1, KRT15, CSNK1D, SHCBP1, PLAGL2, CTTN, ARLN, TPD52L2, PPP1R3B, NSL1, RNASE4, SRRM2, KCNB1, ENPP2, SLIRP, C2CD2, BIK, PSME3, CA2, SLCO1B3, UBE2E1, GRSF1, GPR35, GBE1, EGFR, GINS1, ATF4, CCNH, IL13RA1, SELENOH, HMG20B, IGFBP3, RFX3, RIPK4, OIP5, TEAD4, IGFBP7, RORA, TMEM259, ANPEP, WDR54, PSMD6, ATP5MJ, LRP1, MAZ, PLIN2, CYP2S1, EP300, DDX19A, TTLL4, NREP, TOP3A, SERGEF, EXOSC8, POLR3E, VAPB, UBA52, RPL5, HK1, TRAF6, GNPDA1, HNRNPA0, TRIP13, CCNJL, GINS2, USP46, ARPC5, PCYT2, LLGL1, FEZ1, ATM, MGAT4B, MAP1LC3B, OPN3, ELOVL1, SUMO1, RBX1, MPP2, IMPACT, NEDD9, MSMO1, P4HA2, USP9X, NUP160, PTP4A2, PFAS, ATP1B1, NOLC1, WDR12, EVI2B, CD109, KLF4, UBE2D2, FLI1, EDN1, BOP1, CXCL8, SEH1L, ICAM2, MTHFD1, ITGAE, GLRX2, PSMA6, CCSAP, MAPK1, ABCB1, SLC27A3, ADD3, PDGFA, ARHGAP45, TMEFF1, ARPC4, SAMSN1, GPR37, MDK, HSPA5, LOXL1, MTNAP1, ADAT1, RASL12, CHPT1, MT1A, ASCC2, CLK3, SPDL1, TIAM2, STXBP2, SRD5A3, ZNF395, FBXO17, HIGD1A, ANLN, RSAD1, AHNAK2, GABBR2, RMC1, STK4, PSMD7, TLCD3A, GIMAP7, SNRNP40, FGD6, TGFA, BRMS1, ABCF2, ZBTB25, RPN2, PCYT1B, ME2, TUBA1B, CDHR1, ANKRD9, RPP30, PIM3, SLCO3A1, BCOR, TRAF3IP3, SYTL3, TMEM33, RIOX1, GDPD3, TLNRD1, CHAF1A, ADIPOR2, OSMR, TES, BIRC3, DDX39B, H2AJ, MLF1, MGAT2, OSTM1, BAG1, COA7, COLGALT1, ACSL4, EIF2AK2, HK2, NRCAM, GPR87, DHFR, CACNA1H, SH2D1A, CD55, GK3, ATF7IP, KLF10, PPP4R1, CDV3, CDKN1C, CORO1B, MCM2, HSPA2, PSMD3, EXO1, SRPRA, RUVBL1, COL15A1, WSB2, SIRT2, RND3, AKT1, GATB, KCNK2, FERMT1, PEX13, S100A3, TCEAL9, POLR2L, CDK19, UBE2O, FLT1, DPM2, GPN3, GM2A, NCLN, AFF1, ZWILCH, SNRPD3, JAG1, KCNMA1, ICAM1, METTL22, UBL7, CSF1, KPNA2, PRPS1, RB1, PRODH, DYRK1B, PPP1R3C, SLC6A8, TMEM50B, PKD1, SCD, GPR39, SPINK1, PSME2, DUSP14, IL13, MAPK8, SACS, NOS2, PRKG2, NFKB1, CXCL6, ATF1, HIC1, SRSF7, RGCC, TCEA3, ERCC6L, PGRMC2, KIAA0930, FAM13A, FLNB, IRF2BPL, CDC20, IL9R, CKB, HOXA5, RALGDS, TMTC3, CCT3, AASDHPPT, PDXP, NDUFAF4, SFXN3

Column: Table_3.xlsx-GSE104193_diff_genes-genes
Caption: Click here for additional data file
Genes (485): SEMA4B, GCNT1, MAP2K1, SIGIRR, MT1X, TLR4, LBH, BRIP1, ANKRD36B, CFAP96, ZNF704, SSTR2, NLGN1, EXOSC9, SLC16A9, NEK3, GDAP1, ARHGAP31, HECW2, ROBO4, MYH15, FARSB, PSORS1C1, TARBP1, ROCK2, TRIB1, ZNF654, ARFGAP2, ST3GAL6, HOXD1, ANKRD37, NAP1L5, NDNF, SLC6A8, GCA, ZBTB12, SNTB1, PAQR5, STBD1, IPMK, BEST3, OXTR, CDKN1C, SPOCK1, C6orf132, PAX8, DISP2, CRACD, H2BC5, TNNT1, RSBN1, SREBF1, RADX, MX1, RTEL1, AKAP7, BMPER, AQP1, PDK1, SEMA6B, HK1, STOM, LIN52, BDH1, TMEM171, CAVIN4, CTH, S100A3, CPS1, TMEM92, LOX, GPRC5B, ZNF404, SOX12, HSPA1A, TNIP1, PRTG, POLE, TMEM217, PRMT3, KDM4D, LACC1, GFRA1, PGAM1, CXADR, EPHB3, VEGFC, PDE1C, MROH6, CDC26, CIT, NRDE2, RGS4, CXCL8, RBM3, FAM162A, NARF, DNAJB9, MBOAT2, GJC2, TRIM5, MAP2K3, PLCH2, LIG1, DPM3, EHD2, LIMCH1, NUP210, ABCA7, NDRG1, EVA1A, POU2F2, SGK3, VLDLR, TOX2, PFKFB4, AK4, SLC7A11, ATOH8, RHOB, NR4A1, RHOU, LY6K, MALL, ST3GAL1, SLC27A3, CRIP2, S100A10, GJB3, ARL4C, PRIM1, KDM6B, CYP27C1, FHOD3, TRIM47, CA9, TRNP1, PLOD2, STK33, RASSF7, PDLIM2, SPHK1, DUSP8, ZBED8, ARL10, ADGRG6, THBS1, CDA, VKORC1, PXK, PLAT, THAP8, NIM1K, SIX5, PFKFB3, SPTB, CHORDC1, TCAP, ARLN, SPNS2, TMEM158, GM2A, GPCPD1, LMNTD2, UCN2, CARD10, TBC1D8, GPI, LRRC2, SPAG4, PNRC1, ARID3A, JAG2, BANP, GTF2IRD1, CSRP2, PGK1, MRPS6, RLF, TSPAN12, CNPY3, RALGAPA2, PTK6, DIPK2A, MAGED4, SYNC, UAP1L1, ATP9A, WDR17, PLAU, MTFP1, FZD6, SARS2, GTF2H3, COL17A1, RAB38, CD59, C5orf46, SERPINE2, ARC, PDZD2, NAP1L3, MSH5, TUBGCP5, VASH1, ARHGAP9, PGAP3, ZNF160, RIMKLA, DENND2C, CDKN1A, BNIP3, SIPA1L2, CARD6, MPP4, OTUB2, CD34, RPS6KA5, E2F2, C1QL1, CIART, INSIG2, NEBL, PTPN22, ANKZF1, PEAR1, ADAMTS6, KRTAP4-8, GTF2H2, DNAJB2, COL27A1, TMEM45A, MIF, KCTD16, MECR, PTPRB, SLCO1B3, HLA-DMB, GLS, LAMA3, PRMT2, SLC35E4, EPHA6, EGLN3, DPYSL2, PDE7B, GPR146, DDIT4L, SESN2, PTPRR, PPFIA4, RUNX2, SAPCD1, GLRX, BHLHE41, RELN, RBL1, ORC1, TRAP1, HAS3, DNAH11, PLOD1, RALB, LDHA, ARHGAP45, SH2B2, PFKL, CYB5A, RCOR2, CDC42EP2, VWA8, THAP2, PPIC, H2BC21, POLB, NOG, STC1, ZNF608, PNPLA3, LIMK2, HYAL3, CYP1B1, HLA-DRA, AHRR, ACSM3, ALKBH5, LDAF1, DEPP1, PCDH1, CITED1, LARP1B, NUDT18, PEX1, ID2, SLC38A4, LRP8, KLF9, PCDH20, FBXO2, ULK4, CNTRL, TRIML2, KDM3A, AHNAK, INHA, P2RY2, FBXO32, EGLN1, KLF13, ABTB1, ORAI3, OBSL1, ANK2, CLDN4, DDX17, MAP3K15, FZD4, FAH, KLF15, MMP1, PGF, POFUT4, PLXNA3, MOB3A, HIVEP1, WRN, CCDC136, C2orf92, RHBDF2, CALCOCO1, TNFRSF10D, P4HA2, MYCT1, LIPE, APLN, PLXNA2, PGM1, HSPH1, ALPP, OSGEPL1, G0S2, NBEAL2, FMNL2, RORA, H4C8, NLRC5, DNASE1, HK2, TMEM51, PPP1R3C, BMF, KCTD11, ASB2, BLTP3A, EXOC6, PIGV, CYP1A1, FECH, ZNF177, TMEM161B, VIPR1, BNIP3L, ALDOA, RNF24, LCP1, RAPGEF3, HIF1A, H4C14, ZNF114, FSTL3, NRP2, ROR1, TNFSF15, ERRFI1, CLIC3, MIPOL1, ANG, BBS4, EDN1, PRKAG1, SEC61G, FBXL2, FHL1, CSRNP1, KCNC3, DYNLL1, NFIL3, EREG, MCM5, SEMA3E, GBE1, P4HA1, SLC16A13, KCNMB4, CHAF1B, SLC1A3, RAB17, CRABP2, CALHM2, SVEP1, FOXO6, ANGPTL4, COXFA4L3, ANO7, GLIPR2, CYTIP, TBC1D8B, SYNPO, LHX4, GPER1, ENO2, CD22, SYT11, WFDC3, AJM1, RASSF4, GFPT2, ZBTB40, COQ3, PSG4, LARP6, FAM24B, DEF6, PPME1, PRPF40B, COL9A2, HECW1, KIT, CSF2, CIRBP, MYLK, HAS2, IL31RA, CXCR4, JMJD6, RNF122, PLPP3, HAUS5, DUS3L, KLF10, MYO1E, H2AC6, ALS2CL, RAD9A, EFNA3, TPBG, ALDOC, SLC5A3, F2RL3, ESR2, PLEKHG4B, ADD3, PTX3, CPM, MCM3, KNTC1, CIITA, PAM, KLF7, TMEM163, TIMM23B, FANK1, LOXL4, SLC16A3, ZNF470, PPP2R5B, NCF2, EFHD2, MNMIP1, DDIT3, SAMTOR, BHLHE40, DUSP3, PDGFB, NAB2, DNAH2, SFXN2, GPR137, COL7A1, CCDC107, TCAF2, SLC2A3, PRSS35, TNXB, PPP1R3G

Column: Table_3.xlsx-GSE33950_diff_genes-genes
Caption: Click here for additional data file
Genes (489): TGFB1I1, SDHAF4, COL8A1, NICN1, TXNIP, COL27A1, NEURL1B, CASTOR2, ZNF273, SYBU, RPS28, GRAMD1C, ZNF395, SERPINE1, AKR1B10, EVI2A, SNX30, AGFG1, SLC16A9, RAB17, FANK1, MAP7D3, ST3GAL6, RBPMS2, H2AC6, CYRIB, CCNE1, H4C8, EFEMP1, GPALPP1, MRPS16, SLC35A3, ZNF654, ACOX2, IRAK3, STC1, CST1, ZFPM2, SLC25A46, GPR137C, FOSL2, BBIP1, RASSF3, SLAIN1, SATB1, NT5DC1, ZNHIT1, HLA-DMB, TFF3, NPHP3, RELB, PSMD10, WWP1, NR4A2, TMEM106B, RNF139, SDR16C5, IL17RD, OSGEPL1, GNA13, AGAP4, SELENOW, TSPYL1, GRSF1, EPAS1, TMEM267, FPGT, GEM, MIMS1, LYRM7, INPP5F, TFF2, AGK, APH1B, MATN3, VCAN, AQR, SERINC5, SELENOM, BEX2, GXYLT1, ARRDC4, BFSP1, COL12A1, GLI2, ID3, TRIM16, ARHGAP42, ERBB3, STRN3, ELL2, PCDHB14, RHBDL2, PAXIP1, ADGRG2, INAVA, SIPA1L2, ITM2A, RBM18, AADAC, RAB5A, SLC9A6, SDSL, BAIAP2L1, FAM24B, EPS8L2, IRX5, SPINK1, ARL5B, IFIT3, TSPAN8, GRN, GLA, PCYOX1L, TNFAIP8, AGAP1, ST13, SLC3A1, PM20D2, SNAP91, MAGED1, RAB15, ITGA6, MPV17, TFF1, AJUBA, STX10, PTGER2, HLA-DMA, GPR17, H1-0, SWI5, CCL26, CPEB2, SPX, TTC5, NUDT3, ENSA, DBT, SH3BGRL2, BEX5, SPTY2D1, IL6, EDNRB, LOX, GTF2A2, IRX3, LY96, C11orf96, CA2, GCNT1, CAV2, CTHRC1, CD163L1, SYNC, PAQR5, IGF2BP3, H2BC21, PPIP5K2, MYO6, INHBB, ZNFX1, MPV17L2, NUPR1, FREM2, ARID2, ZNF385B, CAND1, ACSL3, DMBT1, PLAU, SLC46A3, PIK3CA, HHIP, PALM2AKAP2, CXCL8, KNL1, SNRNP25, POMT1, EIF4EBP2, CTDSPL2, CREBL2, PHLDA1, THNSL1, LOXL1, TPM3, ARHGAP29, TNFSF15, SEC24A, ZC2HC1A, BMP2, NEU1, CFAP46, LSM8, CITED1, SMAD4, PIR, ADTRP, TMEM237, UBA3, TMEM150A, RASA2, CTNNB1, FGD6, SELENOI, TAF9B, PCYOX1, PPM1A, L1CAM, AIM2, ECM1, LMBR1L, MTMR6, NEDD4L, PUDP, GPRC5A, TGFB2, SH3TC2, GULP1, ATF1, SESTD1, CSF2RB, HLA-C, INSIG1, CDC37L1, ACSL1, TNPO3, TRNP1, ENPP1, EHHADH, USP12, ALG13, MAP3K7CL, MBLAC2, LNPK, SPRING1, AKR1B1, HMOX1, CDC50A, TPK1, RPL31, SOCS2, EEF1A2, EGR1, SP5, CPA3, SLC25A43, SORCS3, SLC33A1, C8orf76, CPOX, OTUB2, HTATIP2, HLA-DPA1, SMIM31, STRN, MAPK8, NME5, ITGB2, OTUD1, AMDHD1, EMP1, MBOAT1, DAZAP2, ATAD1, LRP2BP, ANKRD37, DENND5B, MCM6, MYH15, CD33, TMEM163, C11orf58, PRSS2, TMED2, ESYT2, COXFA4L3, SCG5, MAML2, RMDN1, SLC18B1, LY75, AKR1C3, TNFRSF11A, KDSR, BIRC3, PXDN, CRADD, CAB39L, TMEM170B, TCN1, FRMD3, SDF2L1, ICAM1, BPHL, IMPA2, FKBP7, CTSV, PRKAR2B, CCN2, FMOD, AGTPBP1, PLLP, AVPI1, PRRG1, NALF1, FAM169A, GNPNAT1, NIBAN1, GRB14, SH3BGR, RASSF2, MMP1, SPINK4, HIF1A, LY6G5C, UBL3, U2SURP, DSC2, GSAP, TSPAN33, TMED10, ARB2A, PPCDC, TRAF3, NICOL1, POLR3GL, SCYL2, MOK, GALNT14, SLC25A15, RRM1, PLXNA2, PDHX, HDGFL3, DISP2, KBTBD7, TOX2, EXTL2, AKAP12, SLC39A10, YAP1, ID2, SMARCA4, ITPRID2, S100A2, PLEKHA3, SLC26A2, TRIP12, ARL6IP6, CDKN1B, DDHD2, PYROXD1, LMLN, AK5, MSLN, ICMT, KPNA3, IFI27, GPX3, TRAPPC6A, HLA-B, KLHL18, ZDHHC23, STARD10, SNX5, TMEM87B, ISG20, NANOS1, IL24, ZNF415, CLDN1, RNF44, ADGRE1, DNAJC15, TMEM41B, KYNU, EEF1AKMT2, SLC20A1, ADGRG1, HSDL2, TMEM187, TCF12, TLNRD1, ABCE1, GMPS, RAB5B, NKIRAS1, DCAF6, SLC35C1, SHANK2, SYPL2, WIPF1, C5orf46, DDX60L, TMEM51, RIMS2, ANXA10, NTN4, TAF12, EDEM3, POGLUT3, NAT2, WARS2, PNMA8A, FHOD3, ILDR2, LLPH, MFSD6, SWAP70, PTPRR, CSGALNACT1, MACROH2A1, FAXC, RUFY2, IGFBP3, STK39, NFKBIE, VPS41, MRPL19, NDRG1, MBD5, CYP1A1, SCARB2, CXorf38, PUS7, TNIP2, ASAP1, BCAP29, SMCO4, COL15A1, ZDBF2, CDR2L, TNFRSF10B, NEK11, ME1, SPRYD7, DUSP10, NINJ2, ZNF165, FBXO6, PRSS12, POLI, FAR1, RAD23B, MPP2, CFAP251, RAB23, HSD3B7, OLFML2A, RWDD4, GFPT1, CHST9, AHNAK2, S100A3, SLC16A14, AFAP1L1, POU3F2, LIFR, FSCN1, CCDC68, CRIPT, TFPI, MAP3K7, TMEM123, ENTPD3, IL32, CALHM3, DARS1, USP13, KBTBD8, TUBGCP3, HLA-DRA, ARL14, TRPC1, NOX5, GABARAPL1, SERPINB7, PPIF, MAGT1, CEP20, PPP4R2, AGL, TNFSF13, CCNA1, DCPH1, FAM241B, THBS1, IL7R

Column: Table_7.xlsx-Supplementary_Table_7-ExpGenes
Caption: Click here for additional data file
Genes (201): DSC2, GPRC5A, ENO2, PLOD1, S100A3, ADD3, CSRNP1, EDN1, SPOCK1, TAF9B, FOSL2, EPAS1, SOCS2, LOX, CD34, PHLDA1, DCAF6, PFKFB4, ANKRD37, ALDOC, ENPP1, ARLN, PFKFB3, LRP8, OLFML2A, DUSP3, H2AC6, ORAI3, CLDN4, COL7A1, RNF24, CA9, RBM3, FGD6, NEDD4L, TXNIP, ANGPTL4, ERRFI1, SESN2, LIMCH1, RLF, BHLHE41, INHBB, S100A2, KLF10, TMEM51, PLOD2, SPINK1, PFKL, RORA, DDIT3, RAD23B, AK4, VEGFC, CDKN1A, NFKBIE, MTFP1, CSRP2, L1CAM, SLC2A3, HK1, STBD1, P4HA1, STOM, NUDT3, SLC25A15, ANG, ALKBH5, MAP2K3, HK2, CDC42EP2, EGLN1, HIF1A, CD59, GPI, AHNAK2, MRPS6, MCM6, CDKN1C, PGK1, LDHA, TPBG, ISG20, PPP1R3C, PGF, GNA13, GRSF1, ZNF654, BIRC3, PPME1, ACSL3, CXCR4, SERPINE1, EFNA3, ALDOA, MBOAT2, JMJD6, PNRC1, ATF1, OBSL1, ID3, NFIL3, COL12A1, PDK1, BNIP3, TMEM45A, HSPA1A, MPP2, KLF7, RRM1, KCTD11, GLRX, VLDLR, SLC35C1, CYB5A, SCYL2, CSGALNACT1, HMOX1, ACOX2, NDRG1, CDKN1B, MMP1, AJUBA, FAM162A, BHLHE40, TNFAIP8, SPAG4, STC1, ITGA6, NUPR1, ITM2A, KDM3A, EGLN3, EHD2, RPS6KA5, BNIP3L, AGL, PPFIA4, GXYLT1, ICAM1, INSIG2, LARP6, LCP1, PXDN, MCM5, SDF2L1, PGM1, YAP1, CCNE1, PSMD10, PAM, MAGT1, CAV2, INHA, INSIG1, SCARB2, PLAU, SLC20A1, ANKZF1, MIF, MAPK8, GPX3, FBXO32, HSPH1, GPR146, SLC7A11, ELL2, PPIF, GM2A, GULP1, NRP2, PDGFB, GBE1, EVI2A, CA2, THAP8, SLCO1B3, LOXL1, CDC50A, SLC6A8, IGFBP3, IL6, POFUT4, ZNF395, EGR1, SLC16A3, TNIP1, COL15A1, SYNC, MCM3, TFF3, DPYSL2, COXFA4L3, SLC27A3, RGS4, CTH, S100A10, AKAP12, PGAM1, CYP1B1, P4HA2

Column: Table_5.xlsx-TCGA-genes
Caption: Click here for additional data file
Genes (17): RGS4, LOXL1, PGF, AKAP12, HMOX1, KLF10, ALDOA, HK1, VEGFC, TMEM51, SOCS2, PGK1, PGAM1, PFKL, FBXO32, PLAU, SERPINE1

Column: Table_5.xlsx-GSE103091-genes
Caption: Click here for additional data file
Genes (33): GPI, KCTD11, FAM162A, ALDOA, ALDOC, BIRC3, SPINK1, EDN1, EGR1, BNIP3, PFKFB3, LDHA, PDGFB, MAPK8, ANKZF1, STC1, PFKFB4, MPP2, LCP1, PFKL, NDRG1, EGLN3, ITGA6, P4HA1, ANGPTL4, FOSL2, EVI2A, MIF, HIF1A, GBE1, PGK1, CA9, ANKRD37
